Paper: PMC7456611
Source: Rummagene, which extracts columns of genes from supplementary tables. Genes are given as human symbols even where the study used another organism, and not in the table's order.

Column: oncotarget-11-3227.nxml--Cancer_Gene_Census-Sanger_txt
Caption: pooled-OT, OC-2, OC-6, and OC-22 were processed on the OncoScan array (Supplementary Figure 2, **Table 2**)  Aggregate analysis of (OT-10, OT-11, OT-18, OT-19, OT-23 and OT-24) and control (OC-2, OC-6, OC-22) samples along with other OSCC and control samples processed on Oncoscan array, we identified significant copy number gain and copy number loss showing CNV overlap and frequencyPBRM1FHITEGFRTSC2STK11CRLF2, P2RY8
Genes (5): EGFR, PBRM1, STK11, TSC2, FHIT

Column: oncotarget-11-3227-s002.xlsx-SupTable_6-Unnamed_1
Genes (29): NINJ1, UCHL3, NAA10, PAXX, ARPC1A, EMC9, SUMO3, RPS11, SPRR4, IL37, DGCR6L, PDCD10, IFITM1, RAB24, PSME2, GSTP1, CGB8, RPS5, IFITM3, WDR4, ARPC1B, EMC3, SCAMP3, SPAG7, JAGN1, SMIM7, KRT17, MCM3, KRT16

Column: oncotarget-11-3227-s002.xlsx-SupTable_7-Unnamed_6
Genes (44): OR10P1, TOX3, CRISP2, SH3BGRL2, MUC7, DCUN1D3, ELAPOR1, SPATA6, PRAMEF4, KRTAP6-1, PAPSS2, FAM3D, C6orf58, SBSPON, GLYATL2, SLC16A1, PIGR, OTUD6B, KRTAP2-1, TMEM150C, KDELR3, ENPP3, NOSTRIN, ODAM, KRTAP5-10, SLC34A2, LTF, DMBT1, MYO5C, TSPAN1, CDH19, FDCSP, KRT4, BPIFB1, FAM3B, BPIFB2, PIP, CRISP3, FOLR1, CLDN8, CLDN10, MUC5B, SLCO4C1, SMIM10
